Paper: PMC4191390
Gene lists read by software from the paper's tables and supplementary files (Rummagene). Names were converted to human gene symbols, whatever the organism studied; row order is not kept.

Column: supp_gku791_nar-03588-x-2013-File009.xlsx-Table_S8-A4GALT
Caption: SUPPLEMENTARY DATA
Genes (1388): ACADVL, STAB2, FAM3C, AP4E1, ZBED3, CDC42BPG, BPIFA3, TMEM135, TMEM132A, IGSF5, NDRG1, CD36, SLC39A6, ARID5B, SLC16A7, ANKRD28, TGM2, NBN, TREX1, TSPAN14, SYT15, TRMU, GET4, ANKRD46, TKTL2, DSTN, TUBA1C, LMAN1L, ATRNL1, CDS1, CERS2, VEZF1, KCTD6, PDPR, SNX16, SERPINF1, PLEKHG6, RUSC2, PRDM6, IP6K3, MAN1C1, UTS2R, LARP1, NHERF1, AGFG1, SMYD4, SLC16A10, SCNN1B, KDM4B, FRK, RBM7, GSE1, AQP8, CALML5, F8, TTC7A, MERTK, BAIAP2L1, HEY2, UBE2G2, ABHD17B, CRYZ, HDGFL3, MPPED2, SPINK4, HEXD, PPP6R2, HLA-DRB5, HSD17B7, RSPH10B, SNRNP35, UNKL, UNG, AVPR1A, CDK3, SCUBE2, CAPN12, NBPF1, MAPK13, OTOL1, NAIF1, SRP14, CDH23, EMP2, CRB2, DCAKD, SCNN1A, FPR3, CYLD, PSRC1, CNTROB, GATA4, DUSP5, TGFB3, NGB, SEMA4B, ZNF706, SLCO4C1, CDC27, IMPA2, POU1F1, NUP42, AFAP1L2, ITPK1, GOLPH3, MRPS23, TSPYL5, USE1, SPTLC1, SMIM12, SP3, TENM4, TANGO6, MARCHF4, SHH, FCN2, MICAL2, PBX4, EREG, TGIF1, HECTD2, CRISPLD2, CSAD, NR2F2, PGR, GREB1L, HEATR6, KCNJ15, TANC2, CEMIP, RGS7, HDAC5, ATP4A, CRAMP1, ALOX5AP, B3GALNT1, RTN4RL1, CCDC88C, NUDT9, PAPOLB, SYNJ2, SENP5, MUCL1, SLC13A5, SNX24, KPRP, RUBCN, RHOB, SGK1, BDKRB1, STK32C, CRNN, SMS, CPT1A, COLEC12, DVL2, FGD3, BATF, RABEP1, HRAS, SLC6A8, NCMAP, FHL1, SNAPC1, VCAN, CHGA, FLRT2, TBC1D9, LIN7A, THOC3, FAM174B, MRPL1, LRPAP1, SPOCD1, PDXDC1, MYOT, ARHGAP17, CCL28, CD180, MRPS24, VEGFA, PID1, CILP2, IFIT5, ARFGAP3, CYP4F22, GPR26, HORMAD2, MAX, KRT19, USP35, HILPDA, MTIF3, AKAP1, NPC1, EDN1, LFNG, PDE4A, IL6, SYT12, TRIM37, TMEM14A, MCCD1, FMN1, WIPF1, SLC40A1, MOB4, WDR1, TMEM229B, BOD1, MMP13, SLC19A2, LCTL, RMI1, CCDC110, LSMEM1, IPPK, HDDC2, TGFA, SULT2B1, UQCC2, EPS15L1, DYNLRB2, ADAMTS9, ACER3, NR1I2, ATP9B, GRK2, TAF8, MICB, SLC45A1, MUC3A, CGN, BTG3, SNX30, TMPRSS3, SLC45A4, PANK3, RBPJ, FRMPD2, KIAA0232, CHSY1, CRTC3, CTNNA1, ATP9A, EXOC4, DYNC2LI1, ALG8, FGF3, SMAD3, COX10, EPB41L5, PSD2, PIEZO1, UGDH, LDLRAP1, PMF1, CPN1, TRPM1, ATP13A3, MAG, RASGRP1, MEF2D, WNK1, PIEZO2, HAND1, PRMT6, KCTD1, CPB2, SLC24A3, ACACB, AREG, SLC1A5, RAB4A, KIAA0408, ARRB1, TMPRSS4, BRWD1, RALGPS2, MAT1A, TH, CDC42EP1, MYB, SPOPL, PPFIA1, STARD13, HSPA13, TNK2, ASB16, TGFBI, SNTN, SPPL2A, PDIA2, KCTD3, INTS2, AP1B1, SEL1L, RAB30, GLS, IKBKG, TYRP1, DPM2, UBE2B, PRPS1, TMEM181, CYP2B6, ACVR1B, ZFAT, GADD45G, MRFAP1, MMD, RBP7, TMEM204, SYNDIG1, B4GALT1, KCNJ11, ABCA3, ASCL2, NEFH, AGRN, GPR161, SRL, MLPH, MBD2, ZFHX3, PABPC4L, BAMBI, PIGY, TSC22D2, SLC38A2, TMEM106A, BASP1, UNC119, MAN2B2, NFIB, CDH18, AP5Z1, ANKH, CDH26, TM4SF20, CARTPT, PRKCD, FRMD7, VTCN1, EDEM3, TFF1, KLF5, NNMT, DPP9, RPS3, CSGALNACT2, TMED8, ELF1, ACVRL1, TECTB, LARGE1, BDKRB2, PLA2G4E, FAT1, P2RX7, ARL6IP4, ESR2, IL19, NAALADL2, PRLH, SGPP1, TATDN1, MAP1LC3B2, TP53BP2, GRHL2, GNA14, ATP6V1G1, HES1, UBE2H, BHMT, CASP14, PLEKHF2, TFAP2A, S100A6, RHCG, MAP3K8, EMX1, HEMK1, STN1, LLGL2, ZNF79, NDUFAF6, CNOT4, OTOS, SCOC, HDAC11, RAB6C, BCL11B, SLC25A36, PSME4, RPL3, CAV2, SIDT2, BHLHE40, GSTA2, FOXN4, SSTR3, RIOK1, CLK3, RAB11FIP3, STEAP4, MFSD6, HMCN1, ODF4, SLC12A2, DGCR6, CELSR1, RLBP1, BFSP2, SNX27, KIF3B, APBB2, ITGB5, SYPL1, ABCG1, PRKAR1B, CPNE7, TRUB2, ANK1, TACR2, XKR7, SOFU1, RERG, TMEM63C, PCCB, DTD2, COL18A1, DGLUCY, UBE2D2, KYNU, GPNMB, GALNT4, SLC7A2, TMEM100, TRAPPC11, TRAF3IP2, SNX33, ARAP1, RRBP1, P2RY2, EPC2, ZFP36L2, PKIB, CHD9, NKX6-1, PDGFB, RLN2, ANKFY1, AKT3, NAT9, ST8SIA6, COPS8, ELP3, PDCD4, ELAPOR1, CA12, GPRC5A, ITIH6, NPEPPS, TNFRSF21, SLC14A1, RBPJL, DCLK2, CBFA2T3, FZD7, TLE4, KCNJ8, RCL1, GAPVD1, KLK13, BPIFA2, SPIN1, ASCC2, MAN1A2, DHRS2, MMP17, ZNF254, NFIA, CCNP, BLTP2, ZNF710, VIL1, FIGN, CD2AP, MR1, DICER1, NET1, TBX1, PDE8B, SLC9A6, MCF2L, SLC1A4, SLC2A12, CLRN2, HMGN1, KLF16, BTN3A2, RASL10A, LEP, SRRM2, WNT5A, CTAG1A, FRMD8, MALSU1, CST6, EBPL, ERI1, PTP4A1, NCKAP5, NUP205, TSPAN15, CXADR, SEMA3C, SUMO3, ZWILCH, MYDGF, KRT83, TJP1, RBM43, XRCC3, KAT6B, GNRHR, LGALS2, SLC22A5, NR2F6, FOXG1, AMFR, CAPN8, ACTN4, FADD, ITGB6, MED13, GK2, ECE1, DPYSL4, SLC6A6, GJA4, FAM53B, OR4F16, SLC38A1, P2RX4, HAPLN2, COL2A1, PC, SULT1C4, PSMD14, EIF4G3, CD9, ULK1, GNAT3, ATP11A, MCCC2, NDST1, DDX47, ARL14EP, PCF11, TFAP2C, CCR7, MBOAT1, HIVEP3, RBBP8, SEC63, TMPRSS11A, TOB1, ZNF750, SALL3, DNMT3A, SPATA9, LCP1, KCNK15, CDC42EP3, B3GALT5, KPNA3, ISYNA1, RGS8, THSD4, S100P, SPTSSB, SLC7A14, TACR3, MMP12, GULP1, TNPO1, CCR6, ATP6AP2, PTGIS, CDKN1A, CENPA, COL14A1, PRKAA1, CALCOCO1, DNAJC17, ATG16L2, MICAL3, HTRA3, SBF1, UCK1, RAP2C, PPP1R14D, PDZK1, SLC16A6, WEE2, ARHGEF15, PRM1, STUM, CDC14A, MTMR7, RMI2, MREG, CPLX2, PPCDC, CP, SYTL4, THOC5, TSPEAR, HNMT, TSPAN5, REEP5, SNX10, APOC3, MYBL1, FRMD4A, ERH, GNB1L, SORBS2, WHRN, PPP1R26, SLC7A13, ABHD2, COG1, MYO3B, KITLG, AFF3, SLC37A3, PRKAG2, EVL, MSI2, HTT, GPD1L, IRAG1, ANPEP, MAML3, PRTG, IGF1, TRPV5, ZBTB46, KIF12, EARS2, FASN, SEMA4C, FOXD4L4, RFT1, TNS3, IFT140, VASN, AGPS, KLF4, BCL6, ZSWIM7, KDM2A, TTC33, STMN3, OSTF1, KRT85, INPP5F, ZNF462, SUSD3, NRP1, SLK, LATS1, ANXA9, CDT1, TAOK3, GINS2, UBA6, SH3BP5, ARL4D, BRI3, FAM110A, RGS3, KCNK5, SWI5, CXCL14, PGPEP1, DYNLT3, SOX3, TM4SF18, KCNQ1, STK11, ETFBKMT, FNDC1, EHD1, HGD, EID3, RAI14, DNASE1L1, GATA3, SNTG1, MYOG, LDHB, DUSP4, LYZL1, SIDT1, KRT78, ESR1, NR5A2, GRHL1, ACOT6, ARHGEF18, DMRT2, PALLD, HERC1, DEGS1, NCBP2, BRAT1, CACNG4, BACH1, SOAT2, ZNRF3, FREM2, UMODL1, PITPNA, PRLR, KLK12, EFHC1, TNFRSF19, F7, TIPARP, STH, FCHSD2, TUFT1, RGS16, MORC3, GSTZ1, CACNG1, TBCA, THBS1, S100A7, TNFRSF6B, IRF2BP2, COMTD1, DOP1A, CDH17, ROCK1, MAP3K4, LCMT1, FRG2C, SNAP29, BAG3, RTEL1, SLA2, BRAF, TMEM41A, ABHD11, ELOVL2, YIPF3, ELL, KATNAL1, SRSF10, FAHD2B, TESK1, TNFRSF1A, B4GALNT3, ATP8B1, ALDH3A2, PDIA5, ANXA2, GNAO1, GMPR, RET, GJD3, C1orf159, MARCHF10, LMCD1, OPA3, CTBP2, GDF15, HSCB, FAM124B, GCNT4, FLG2, NRIP2, SLIT3, SBNO2, ATRIP, VASP, CAPN5, FKBP4, SCARB1, CCDC167, ARID1B, SSTR2, TRPV6, CEMIP2, AGR2, LSM3, PXDC1, KLF11, MIDEAS, KCNC4, PRPH, CYP8B1, FILIP1L, GCLC, SH3PXD2A, NMNAT1, SOCS2, CEP85L, NADSYN1, CALCR, DNAH14, PLEK2, H2AP, LAMA3, IYD, USP10, MCHR1, CYB5R3, ABR, TMPRSS2, SLC2A8, RAB31, EPHA8, TIMM22, SH3TC1, KRT37, PTPRG, HYCC1, SLC13A1, ZNF703, CD22, SACS, GREB1, HAUS1, TIAM1, ST6GALNAC3, PEX11G, REP15, ABLIM1, FBXO32, FCN1, LRRC18, SETDB1, TMEM267, CMTR1, FAXDC2, FOXC1, IL6ST, MYC, NOS2, CSRP1, CTAG2, FZD4, HERC5, ZFX, SHANK2, FOXN1, ACOX2, PIK3AP1, CD47, ITGA2, IGFBP4, CRKL, TPD52L1, FLVCR2, VPS37A, OVOL2, MYLIP, DCLRE1A, FBXO8, APOA1, AMBP, GRIK4, MAGI1, CCDC70, LAMC1, SCIMP, SLC24A4, GPR37L1, SPRY4, ACOT4, GSTM5, BHLHE41, ARL4C, PITPNM2, ZNRF2, ARF6, OR6B3, ST3GAL4, DDX60L, PPP1R3B, MAGI3, NACA2, IL33, GGA2, RASEF, MRPL42, MRPL14, ARFGEF1, CSPG4, ABAT, RPL14, PLEKHA7, PBX1, PPFIBP1, RNF139, ABHD17A, ACOX3, TLR5, SCNN1G, ABCC11, HS6ST2, SMARCE1, ZMIZ1, ZNF577, IL20, CLEC14A, CAPN7, WFIKKN2, PPFIBP2, CYP4F8, JADE2, GALNT16, BLOC1S4, HGSNAT, DUSP8, LCE4A, OSGIN1, RHOD, SEMA4G, KRTAP5-6, FAM180A, LONRF2, SMAD5, XYLT2, PLCXD3, DES, DLX4, GRB14, B3GNT6, PDLIM3, MED13L, CAPN15, RIMS4, SNRPD3, FABP7, CLDN14, SVIL, MAPK14, SLC22A15, JARID2, RCVRN, MOCS2, DOCK1, S100G, MAPT, SMOX, MAP7, MMACHC, RILPL2, CHAF1B, GSX2, ESCO2, REG4, RPLP1, C2CD4A, KRT3, UBE2I, UGT2B4, WFS1, APOA5, CTSL, LRP5, TMTC1, CTR9, OR13H1, MBNL1, SGK3, HCK, EMC8, LMX1B, TTI1, TMEM120B, AMOTL1, PGLYRP2, C1QTNF6, NOXRED1, STRN4, MICOS10, DLK1, TNS4, CNTN2, UGT2A1, ZCCHC2, DOK7, GUCA1A, DPEP2, VRTN, NTAN1, HAUS5, HEG1, PISD, RARA, CCN6, RALGAPA2, WWC1, AK5, CPA6, PRSS23, DNMBP, KRT7, SRI, BGLAP, IDH2, LSMEM2, AGR3, ELOVL5, TJAP1, MGP, SLC16A12, SENP1, C1QL1, GPR31, XPNPEP1, INHA, PRXL2A, NOD1, CTSD, ADM, ODF1, RHOBTB3, ATP6AP1, CAP2, PLA2G4D, PTP4A2, LTO1, PDHB, RNFT1, KRT18, PSMG2, EPS15, RNPS1, PARP1, MID1, SYNPO, SFXN5, KIF13B, ASB2, UNC45B, USP14, IMPDH1, NAA11, MBTPS2, KCNT1, LMNTD1, GPR68, SFI1, NXT1, KRT9, SLC25A17, BLVRA, TSC22D3, JPH2, CHRNA9, SLC25A24, ADORA3, SKA2, IDH3A, CPLX3, POU2AF1, E2F6, PRR15, CILK1, OR10H4, PKD2, KIF4B, IL10RA, HMGCS2, ELF3, TLE1, STRADA, POFUT2, ARHGEF10L, KCTD21, PRDX1, PNMA1, PPM1K, BMF, SDC4, NINJ2, CXXC5, NOS1AP, IPCEF1, CTPS2, ZBTB21, EGR3, SEMA3B, PIGC, MAL2, PDGFRA, ZNRF1, MSMB, ASB13, UPB1, RBL2, XBP1, ICOSLG, FMOD, COL22A1, PRDM1, FASLG, EN2, SSR3, DAPL1, SLC47A2, UVRAG, RHOF, KRT80, YPEL2, SPACA4, HPGD, DENND1B, CD55, SH3BGR, SIGLEC15, ACSBG1, EGR2, CCDC47, HSH2D, WDR74, INHBB, GOLM1, ADCY9, SCML4, ARHGEF3, LHCGR, SLC15A3, PIGK, ZRANB1, FLNB, VWC2L, PITX1, SLC29A3, PTDSS1, TSG101, TUBB2B, JMY, FAM9C, EXT2, BFSP1, LAP3, RUVBL1, ABHD17C, ADAM8, SRRM1, SLC6A17, H4C8, MUC20, MED31, IER3, KLF10, SUMF1, RNF152, ISOC1, PGS1, LRATD2, MFAP1, TMEM51, TMEM26, NMD3, SRSF3, OR1I1, OSBPL9, EIF4B, NDUFB4, F5, FOXA1, PDE6A, IQGAP1, PTPA, KLK14, KRTAP5-7, LY6E, SLC7A5, KIAA0319L, PPP1R15B, HRH2, MESP2, DNAH17, ANP32A, UQCR10, TXNRD1, RNF133, NOD2, C7orf25, ARID3B, JAK1, KRT8, SYT8, PKIA, DNPEP, KCNIP2, SLC1A1, ABCC8, TSKU, ENPP2, SLC43A2, RBM28, LIPH, NT5C2, SLC20A1, CSTF2, GPX4, NECAB1, HEATR5A, ARFGEF2, USP32, NKX3-1, LRRFIP2, WWP2, APOA4, RNF115, TMPRSS13, LUC7L3, OBSL1, CDH5, GSTM3, EHF, BNIP3L, MUC4, MPHOSPH6, TMPRSS11D, NRG3, RPA3, HLA-DQA1, GSTA3, LOXL4, PFKFB3, GADL1, PLXND1, USP7, SCARA3, EPC1, OSMR, GASK1B, SLC35F6, AXIN1, RFTN1, TMEM164, UBE2T, ENTPD3, GTSF1L, PRAG1, PAQR8, POLR1B, PMS2, HFM1, VCPKMT, DGAT2, TPSD1, TAGLN, GUCY2D, C9orf57, CIB3, TAC4, POFUT1, ADHFE1, NRIP3, TRIM55, KRT31, RCC2, KEL, CRAT, ADARB1, PRSS27, ACSL5, SIAH2, FRAT2, COX6C, ZSWIM6, CDYL2, CD160, TESMIN, NFAT5, ACVR2A, NRIP1, ANO1, RFTN2, SEC61A1, PUM2, BTG2, AMZ1, TGIF2, C8A, NAV1, WBP4, ECM2, SULT1C2, AMPD3, UGT3A1, DUSP10, ABCD4, SEC22A, MRPS33, HECW2, USP3, ZBTB40, CACNG5, SUN1, CYB5R2, TPRG1, TAB1, HERC6, TNFSF8, EDEM1, TMEM130, LPP, GSTA4, INSL4, ME3, SOS1, CNKSR3, KEAP1, ANKRD2, C19orf33, FGF19, CELSR2, OR4C46, CDKL4, CISH, IL12A, SIK1, STK24, TRUB1, ZNF609, ZNF385A, NSUN7, AMMECR1, CDH1, NTN1, TLE3, TMEM92, WAC, DMRT1, ARHGAP42, EDRF1, KLC1, DPY19L1, RAP1A, TM2D1, GADD45B, RPF2, TPCN2, DOP1B, HIF1A, STRBP, NT5DC1, GNPTG, SLC9A2, PDLIM5, C2CD4B, PTTG1IP, RBM47, UEVLD, IFT43, KCNK17, ABCG2, CLIC6, FXYD6, DCP2, ZNF485, AP3D1, LDHD, LAPTM4A, SMIM14, MYOF, TBC1D16, LYPD6, DAAM1, ABHD16B, AOPEP, DZIP3, PATJ

Column: supp_gku791_nar-03588-x-2013-File009.xlsx-Table_S9-Pathways_in_cancer
Caption: SUPPLEMENTARY DATA
Genes (45): RAC1, RET, LEF1, SLC2A1, TGFB3, PGF, PIAS1, JAK1, EGLN1, CBLB, COL4A2, CUL2, WNT8B, NFKB1, TGFA, MITF, TGFBR2, FZD3, TPR, FAS, RASSF5, WNT10B, PIK3CG, ITGA2B, E2F2, RALB, CASP9, HSP90B1, MSH2, WNT5A, PTK2, TRAF2, CASP3, AKT2, STK36, DVL1, PAX8, STK4, TRAF6, SMAD4, CRK, LAMA3, WNT4, PRKCA, LAMC1

Column: supp_gku791_nar-03588-x-2013-File009.xlsx-Table_S9-MAPK_pathway
Caption: SUPPLEMENTARY DATA
Genes (44): FAS, MAPT, TGFBR2, LAMTOR3, PRKCA, MAP3K3, TAOK2, PRKACG, RAC1, CACNB3, MAP3K8, CACNB1, STK4, CRK, MAP3K7, CASP3, HSPA2, CACNA2D2, JMJD7-PLA2G4B, CACNA1D, AKT2, RASA1, HSPA8, GADD45G, RASGRF1, MAP4K2, CACNG4, TAB1, DDIT3, DUSP14, TRAF2, RASGRP1, CACNA1F, NFATC2, NFKB1, MAPK8IP3, CACNA2D3, TGFB3, MAP4K4, DUSP2, ELK1, GADD45B, TRAF6, MAP3K5

Column: supp_gku791_nar-03588-x-2013-File009.xlsx-Table_S9-Cell_cycle
Caption: SUPPLEMENTARY DATA
Genes (21): ORC4, SMAD4, DBF4, E2F2, CHEK1, STAG1, GADD45B, ANAPC1, CDC16, GADD45G, CDC27, RBL1, PTTG1, ATM, MCM5, CDC25A, ANAPC5, TTK, TGFB3, CDC7, CDKN2D
